Paper: PMC9136150
Source: Rummagene, which extracts columns of genes from supplementary tables. Genes are given as human symbols even where the study used another organism, and not in the table's order.

Column: Table3.csv--Supplementary_Table_3_Results_of_differential_gene_expression_analysis_for_the_genes_significant
Caption: Click here for additional data file
Genes (8): ERAP1 JPH4 MAU2 PUS3 SHANK3 SKIC2 UQCC2 ZNF677

Column: Table3.csv--Unnamed_1; fgene-13-878607.nxml--Gene
Caption: Click here for additional data file
Genes (9): ARHGAP40 ERAP1 JPH4 MAU2 PUS3 SHANK3 SKIC2 UQCC2 ZNF677

Column: Table1.csv--Unnamed_1
Caption: Click here for additional data file
Genes (10): ARHGAP40 ERAP1 ID1 JPH4 MAU2 PUS3 SHANK3 SKIC2 UQCC2 ZNF677
